Paper: PMC7160100
Source: Rummagene, which extracts columns of genes from supplementary tables. Genes are given as human symbols even where the study used another organism, and not in the table's order.

Column: 41598_2020_Article_60814.nxml--Obese_patients_before_bariatric_surgery
Caption: Table **1**  Genes overrepresented identified from differential methylation and expression arraysGeneTPP2PSMC6ARL6IP1FAM49BCCNL1SLC5A8Before versus after bariatric surgeryGene SymbolZFP36L1USP32MED21CD302CLEC12BMNAT1CHD6CCNH
Genes (14): SLC5A8, MED21, ARL6IP1, CCNL1, ZFP36L1, CLEC12B, USP32, MNAT1, CHD6, CCNH, PSMC6, CD302, CYRIB, TPP2
